Paper: PMC5575902
Gene lists read by software from the paper's tables and supplementary files (Rummagene). Names were converted to human gene symbols, whatever the organism studied; row order is not kept.

Column: 12920_2017_289_MOESM7_ESM.xlsx-5_UTR_change-Unnamed_17
Caption: up regulated relative to their wild-type counterparts in normal cells (Fig. 14; Additional file **7**)  Cancer specific chimeric transcripts with fused 5′ or 3′ UTRs and having the ORF of the coding gene intact and displaying >2X change in expression relative to the intact gene’s expression in normal tissue. The first sheet in the excel file contains the key defining column entries. The second sheet contains data for chimeras with a fused 5′ UTR; the third sheet contains data for chimeras with a fused 3′ UTR. For 5′-UTR fusions, the expression fold change for the 3′ partner gene is calculated; for 3′ UTR fusions, the expression fold change for the 5′ partner gene is calculated. The upper portion in each data sheet summarizes the down-regulated genes and the lower portion summarizes the up-regulated genes. (XLSX 27 kb)
Genes (20): GNGT1, RPS9, CNOT2, BCAS1, CBX3, GTF2A1, RFC2, RPS16, CUZD1, ACP1, SFTPD, SACK1A, CLIC4, RAB3A, SRP9, PLA2G6, H1-0, CYP27B1, SERPINB8, PPP4C

Column: 12920_2017_289_MOESM7_ESM.xlsx-3_UTR_change-Unnamed_9
Genes (48): TAAR6, DYRK2, IFNGR1, H2AX, CBX4, GALE, ASB13, FSIP1, IL2RG, TMEM183A, NXNL2, FASN, GBP2, TMEM234, KRT25, C14orf132, PAICS, EIF2AK2, LSM4, PDCD1, VPS13B, TSPAN15, TSPAN14, RAB22A, PLEKHA6, CAMK2N1, MVK, B4GALT5, RARA, PTEN, TDRP, IFT52, TMEM220, KHSRP, PER2, SPSB4, PIGR, CRIP2, PTBP2, COL6A2, RAPGEF2, P3H1, SAMD1, SOX6, SORBS2, SASS6, TOM1, RPL13

Column: 12920_2017_289_MOESM7_ESM.xlsx-3_UTR_change-Unnamed_17
Genes (34): PADI2, CCDC28B, PAK1IP1, CCND2, UGCG, UNC119, CAPS, ARFIP1, E2F4, EMD, PSMA4, SESN3, PIK3C2A, SPATA6, NTRK2, RBFOX2, CSE1L, SCGB2A2, SENP2, PHF21A, PSME3, TXNDC12, KLHL9, CFAP97, CD3G, PRKAR2A, NLRP5, FGD1, MED1, EAF1, ADAM10, DNAJA2, GMPS, BOC

Column: 12920_2017_289_MOESM4_ESM.xlsx-Sheet1-geneName1; 12920_2017_289_MOESM9_ESM.xlsx-data-Unnamed_1; 12920_2017_289_MOESM5_ESM.xlsx-Sheet1-geneName1
Caption: coding domains in these 79 fusion-protein transcripts using SMART (simple modular architecture research tool; [**4**)  Cancer specific in-frame fusions where at least one protein domain from each (5′ and 3′) of the participating genes is covered by the ORFs involved in the chimera formation. Protein domain names (as defined by SMART database) are present in columns K and T. The first sheet in the excel file contains the data columns and a key describing the data is on the second excel sheet. (XLSX 115 kb)
Genes (72): CLCN3, MDM2, RAC3, IGSF3, PCTP, CTNNBL1, LEMD3, RRP12, CACNB1, KDM5A, SLC24A1, MIOS, SAMD5, ZNF426, PIAS4, ESYT2, IFI30, ANKLE2, UNC13B, BCAT1, PPCDC, GALNT7, SNX27, PTPRK, SAXO6, VMP1, ANKRD52, TRIO, BCL7A, MED1, EMX1, RAB21, FAM219A, SH2B2, EEA1, DIS3L2, SLC35B1, ADK, SRF, PPME1, KPNA1, CENPB, PIP5K1B, PPIF, FGFR2, MBTPS2, AFG1L, PIK3C2G, KIAA0319L, MCM6, LNPEP, ZNF517, DNAJB12, SCML2, PI16, MDH1, SMARCA2, FHIP1A, MSH2, ATXN3, SPTBN2, ZNF212, TSC2, PALLD, TSC22D1, SCNN1G, THRA, UQCRH, TRMU, PODXL2, MYO1D, GTF2F2

Column: 12920_2017_289_MOESM4_ESM.xlsx-Sheet1-geneName2; 12920_2017_289_MOESM9_ESM.xlsx-data-Unnamed_2; 12920_2017_289_MOESM5_ESM.xlsx-Sheet1-geneName2
Genes (71): LYZ, PLEC, CPED1, HLX, PGM5, TSHZ2, COL5A1, PAXIP1, ABCC1, ATE1, SASH1, NUCLEOLIN, NAA15, REEP3, COL27A1, EDEM2, CALCOCO2, ZNF668, PGS1, IGFBP4, SMG6, ANPEP, STXBP6, TTC38, SLC3A1, DNER, NPW, SPHKAP, FCMR, ADAR, ZFP69B, DNAJC5B, GALNTL6, ABCC3, SAXO6, NBEA, SLC25A16, ANO2, SCAMP2, GTF3C5, SNU13, PAH, DARS1, ITPR2, ABCA8, GOLGB1, XPOT, SH2B1, CRTAC1, F5, ZNF74, TFCP2, TPRN, PPFIBP1, ADAP1, KCNMA1, MAP7D2, ARRDC1, SMAD1, IL15, YTHDF2, MED15, NARS2, B4GALNT2, ZUP1, LASP1, COMMD1, NAP1L2, ITGA8, KCNIP3, SMARCA4

Column: 12920_2017_289_MOESM4_ESM.xlsx-data-Unnamed_9
Genes (28): SLC24A1, CENPB, SCML2, SAXO6, PALLD, BCL7A, SAMD5, PODXL2, IGSF3, MIOS, SH2B2, SNX27, ANKLE2, NMT2, TRIO, GTF2F2, KDM5A, VMP1, PTPRK, CTNNBL1, SCNN1G, GALNT7, ZNF212, RRP12, ESYT2, DIS3L2, PIK3C2G, SLC35B1

Column: 12920_2017_289_MOESM4_ESM.xlsx-data-Unnamed_18
Genes (26): TSHZ2, IGFBP4, PAXIP1, ANO2, KCNIP3, MAP7D2, ABCC1, ZNF668, CPED1, ADAP1, GALNTL6, PPFIBP1, SASH1, SH2B1, CRTAC1, COL27A1, ADAR, SMARCA4, SNU13, NAA15, NUCLEOLIN, ITGA8, SPHKAP, NBEA, NAP1L2, STXBP6

Column: 12920_2017_289_MOESM10_ESM.xlsx-data-Unnamed_1
Caption: pro-neoplastic significance (ZBTB47-FGD1, KRI1-ATRX, CACNA1D-CTNNBL1, and SCAF4-TNRC6A) (genes defined in Fig. 16; Additional file **10**)  Distribution of fusion reads relative to total reads for pro-neoplastic fusion-protein transcripts in breast cancer samples. File contains fusion specific read counts, as well as, the read counts for wild-type 5′- and 3′- partner reference genes for nominated pro-neoplastic transcripts (in-frame fusion gene transcripts present in both normal and cancer samples) in breast cancer. Expression levels are presented as normalized RNA-Seq read counts as estimated using RSEM and upper quartile normalization. Column J contains relative fusion read frequency as percentage value. The first sheet in the excel file contains the data columns and a key describing the data is on the second excel sheet. (XLSX 12 kb)
Genes (5): ACHE, CACNA1D, SCAF4, KRI1, ZBTB47

Column: 12920_2017_289_MOESM10_ESM.xlsx-data-Unnamed_2
Genes (5): FGD1, ATRX, CTNNBL1, CES4A, TNRC6A

Column: 12920_2017_289_MOESM3_ESM.xlsx-chimericTranscripts-Unnamed_9
Caption: R-SAP algorithm [25] and employing a comprehensive set of 224,555 reference transcripts (Ensembl version 7**3**)  Detailed alignment and annotation information on 1959 filtered chimeric transcripts from 55 samples analyzed in the study. Each chimeric transcript is represented by a unique ID in the first column. Structural and functional classification (as described in the text) information is presented in columns S, T and U. Cells in the gene name columns (‘geneName1’ and ‘geneName2’) with value “none” represent gene-desert regions. The first sheet in the excel file contains the data columns and a key describing the data is on the second excel sheet. (XLSX 684 kb)
Genes (1121): PRPF40B, DSTN, RBM39, TTLL7, UPF1, TIAL1, SAXO6, COL4A2, WNK1, AKIRIN2, RBM41, TACC1, JCAD, RBM38, DST, PCBP2, ARSL, TGFB1, C1QC, PFDN4, PKNOX1, ICA1, MIB2, TES, SMG1, SCUBE1, PPP2R1A, RPL6, POLR2A, ANKRD13C, PTPN1, EIF1, CHD4, PDCD1, SLC7A8, MAFG, LAPTM5, CENPQ, PTBP1, BRWD1, PDE2A, FN1, SFT2D2, RAB22A, PIAS4, SOX9, NR1D1, SNX16, ZFPM2, ILRUN, ACOT7, TDRP, FNBP1, TIMM50, GCN1, LRPAP1, CFAP276, RBM19, CLPS, ANXA2, ERICH6, MSH2, FGFR3, NFATC2, TOM1, ACTN1, SETMAR, GRID1, TANK, KHSRP, UBE3B, TNPO3, ZNF90, PTPRF, STX18, ATRNL1, ACTN4, SNRPD2, UQCRH, ANKRD23, ARHGAP12, ERGIC3, TTLL6, OTUD4, MVK, VSIG10, ALG1L2, RB1CC1, BCAT1, OSBPL6, P3H1, APLF, AP1B1, MGMT, ITM2B, PRSS23, EIF3K, EWSR1, ACTR3B, AZGP1, COL1A1, CEPT1, ATF6, PRDM1, IFI30, NDUFB6, ZZEF1, RORA, DBI, HIPK1, ACTB, IL2RG, SYNE2, CHCHD3, ZC3H11A, RGS22, PCSK2, RPS28, SMARCAD1, NTRK3, TBL1XR1, AARD, TMEM117, UTRN, CRIP2, FSIP1, EAF2, SLC35B1, COLGALT1, PIP4K2B, NFIC, PALLD, BTF3L4, RBAK, OGT, MGA, ITGB5, CCDC93, ABCD1, HACE1, SAMD5, TMED10, ZNF747, ERBB4, TMX2, EXOC2, RPS18, CACNA1C, TNC, NFIA, VRK2, HSP90AB1, FER1L6, MYO9B, EFNA5, SPTLC3, PLPP4, NBAS, ASPH, FASN, BTNL9, VPS8, TNIK, TMEM154, GALE, ITGAV, ZFHX3, RASA1, BBS1, ADK, ANKLE2, EYA1, SLC6A11, DBN1, SS18L1, PRICKLE4, OPHN1, TOMM20, MID2, QSOX1, ENTR1, MCAT, ZNF79, KDM4A, ZNF415, CBX4, SLC38A2, KCNIP1, RET, SLTM, SPTBN2, PPDPF, IRX3, TRA2B, ERLIN2, SH2B2, SDC1, ACHE, CXXC4, TMEM64, RABGEF1, ATG7, RNF135, MAP7, PAICS, RSPRY1, TRIM25, CLDN12, FSIP2, SSX2IP, MPDZ, FGD5, VPS13D, TRIQK, CACNG2, CRTAP, TOB1, CLN8, WSB1, CDC42BPB, NFS1, TBL3, INTS4, EIF2S2, FMR1, SLC46A3, CDK7, PCCB, MYADM, CYB561, MRC2, ME1, DHX38, DENR, NDUFA13, FIBCD1, RPL23, GNG2, SETDB2, OPN3, ST6GALNAC2, CREBL2, CCNI, MMP25, ADGRL1, MROH1, HNRNPUL1, RPS6KB1, CPNE1, LILRB3, CNPY2, SNX6, HIVEP3, VIM, FBXL7, CLMN, ZMIZ1, CDC42EP4, OSTM1, CADM4, PPIP5K2, RBL1, KANSL1, EEA1, ELL, ZHX1, ZNF274, IER5, ATG5, TEAD4, ABHD2, TRIM33, EIF2AK2, KDM3B, FBXL20, ZNF268, PLEKHH3, RPP30, TSPAN9, NISCH, PLA2G12A, YWHAZ, C4orf33, RHBDF2, MYRFL, RALGDS, ANTXR1, HOMER2, KPNA3, MCMBP, ZNF8, TTC3, ANP32E, GTF2F2, CORO1A, PPIA, CLPSL1, MCM9, IGF1R, PSMG1, NANOS1, TRIM22, PDE11A, AHCYL1, TAAR6, PPIF, C14orf132, TLK1, RAPGEF5, TRIR, URI1, SP2, CLCN3, TTC19, RDH13, TOE1, MINDY2, SRGAP1, FAAH2, KRTCAP2, OLFM2, BRD7, SEC13, RAB18, IQCB1, PTK2, ZNF816, DEXI, B4GALT5, TFEB, SLC11A2, TPRG1, GBP4, PIP5K1B, RYR2, FHIP1A, AHDC1, ZC3HAV1L, GATA3, RPS24, COG5, NLRP12, IFT43, SRP68, TIPRL, PDLIM5, CAMK2N1, GPR157, PLEKHA6, PDE4B, CPD, LCOR, GM2A, LRCH3, COQ4, MZF1, FAM120AOS, TSPYL2, TARDBP, SH3PXD2B, CBR4, ANO8, ZMAT3, PTPN2, MAP7D1, PARP11, SLC35A1, SVIP, PSMA8, PHLPP2, ITGB4, MRPS30, SLIRP, ECT2, SPSB4, PIK3CA, SRCAP, TBK1, UBR1, LNPEP, GSK3B, SDC3, PKN1, MINK1, PCIF1, GRB2, ATG16L2, DCAF13, MYO1D, GRTP1, PPCDC, GBP2, B4GALT1, XDH, CTPS2, ARRDC3, ARRB1, LANCL2, PCDH18, TMEM120B, ECD, USP15, PDE7B, ITGA6, BHLHE41, SCML2, ZNF454, GMPS, BIN1, WDR5B, ARAP1, GLRX5, THADA, SMIM7, ZNF544, NMRAL1, KIF5B, LSM4, UVSSA, AIG1, MYO9A, HNRNPH1, LURAP1L, ATG13, ARHGAP40, EGR3, UBAP1, PEX14, DERL2, PREP, ZNF347, TMEM203, CHI3L1, HOMEZ, TRPS1, NDUFAF8, ERC1, DYNC2I2, APOLD1, PHF8, TNS2, SRF, ITFG1, ASAP1, INTS8, DFFB, ZNF426, HACD2, CTTNBP2NL, TMEM234, EIF3D, H2AX, ZNF517, NOTCH3, ACACA, ZBTB24, MMP24, PPP6R1, HGS, YARS2, ARPIN-AP3S2, RPL13, GRAMD4, DUSP18, RNF2, CFHR3, RNF169, NBR1, RECQL4, ITPKC, LRRFIP2, DHCR7, TAOK1, HERC2, LSM1, KPNA6, FANCD2, RNF217, CGGBP1, REEP5, CDS1, CALM2, BLTP3A, PTBP2, UBE2Q1, SAMHD1, TMEM222, NTRK2, EIF1B, SAMD1, PPME1, MIOS, DYRK2, PDGFRB, ACO2, DHTKD1, DCAF10, SLC71A2, VCPIP1, IL12RB2, MRPS26, TBC1D31, TRMU, EIF3E, ATXN3, SETD3, VPS13B, ZNF624, TTYH3, UTP18, CLOCK, MACROH2A1, MIEN1, PDAP1, PFKL, HMGN2, IL4R, AEBP1, PUM1, CCDC32, IL7, NAP1L4, HERPUD1, MAZ, ACBD3, ZBTB43, CTNNBL1, ZSCAN29, FNDC3B, FAM219A, VCL, ZHX3, STARD10, LMNA, KDM5A, MYH9, PSME3, MAGI3, CENPB, PHB1, PER2, TSC22D1, NHSL1, GRIK2, ADO, TAOK2, EDARADD, STK25, ZNF81, KMT2C, BCAS3, CHRM3, MAN2B2, H2BC12, SH3RF3, NFKBIA, SRRM4, RNF216, MED1, CHURC1, SHPRH, BCL7A, DGKG, MED12, TRIO, CTHRC1, SLC43A2, CXXC5, CD44, TMEM183A, SMYD5, POLR2C, RABL6, DUSP6, APP, ZDHHC5, LEF1, DLG5, RNF19A, DPP6, DUSP4, MBTPS2, PTPRK, NCK2, SHCBP1, AFG1L, UBE2Z, ITGA5, PSD3, HBS1L, SYNGR2, GKAP1, PLK1, MACROD2, SESTD1, SSR1, NOL3, GRB7, IGFBP6, PIK3C2G, MMAB, ZNF567, RAPH1, CACNA1D, SNX27, SCNN1G, CKAP5, AK5, PARP9, ATG2B, STARD3, TNS3, LSP1, MTURN, RAC3, NAA25, ZNF407, BMPR2, EIF5A, RAB21, FABP5, ABCF1, ST8SIA1, LAMP2, SCAF4, MLLT10, SH3GL1, KDSR, TMTC4, SEMA4D, CMSS1, ZFP36L2, IBTK, LYRM4, MTHFD2L, IL32, MESD, JUND, IP6K2, LRR1, EEF1A1, B4GALNT3, KDM2A, CDH1, NETO2, TNPO2, ANXA7, RBM10, BCAS1, NCOR2, KIT, ARID2, GRAMD1A, FBLIM1, TMED3, PHF21A, DYRK1A, RAB3IP, DVL3, SBNO1, JARID2, SRP9, IFNGR1, PALD1, DIS3L2, ITGB8, SPINK5, EMX1, ZNF549, CACUL1, LGALS8, PIGT, ARPC5L, PLXNA4, KPNA1, COL5A3, MELTF, RAMP2, SKAP1, CAMK1D, SHOC2, IQCE, CA13, BZW2, UNC13B, ZFP91, LRP12, BPNT2, SSH2, SUPT6H, RWDD3, RIF1, CA5B, ACTG2, SRRM2, ARNT, FUNDC2, CPSF4, FAM3C, R3HDM2, RPS14, PREX1, PDE7A, ZNF71, PC, TCF20, ZNF816-ZNF321P, GNAS, CENPO, SDC4, SCT, ARPC2, FGFR2, CMTM6, BSN, TBC1D2, PIGR, SMARCA2, AMOT, B3GLCT, RAD51B, HOXB1, NTAQ1, BRCA1, NME1, SNX2, WIPF2, ZDHHC17, OSBPL2, MED10, TTC6, TPD52L1, ESYT2, HAPLN3, HOOK3, ZNF500, ARB2A, RNGTT, TMEM132E, SPINT1, LSM14A, MARCKSL1, ZMYM4, SLC24A1, MMP2, OR10G9, OXTR, VPS26B, IGSF3, TMEM220, AGPAT5, SLC39A9, PGAP3, SBK1, SIAE, HYDIN, TCF12, UGDH, SH3BP1, COX7A2L, SEMA6A, MAP2K7, CACNA2D4, FNBP4, RPAIN, USP3, WWP1, ENDOV, MLPH, GARRE1, SPATA13, NUP88, SMC1A, GBE1, WDR81, ALDOA, ADAM10, NCBP3, EPM2A, COLEC10, PRKCE, MRTFB, TRANK1, CDK12, HPS4, NCOA3, SLC67A1, IFT52, MYO18B, EPC2, NOL10, PRRC2B, MGAT4B, E2F3, OSBPL11, DOP1B, TSPYL4, JAKMIP1, DIAPH1, ATP6V1C1, DND1, ZMYND8, TET3, NAPA, UBE2L3, LLGL1, UVRAG, SCAF11, MKI67, KIAA0319L, ERG, EEF1D, NFIB, ZNF532, HDAC8, RPH3AL, ARID5B, TBC1D30, MAP2K4, XBP1, MMAA, WIPI2, UAP1, CXXC1, PPFIBP1, NVL, TMEM63A, PAK1, PHC3, PNPLA2, DUSP3, SFRP1, RBBP6, TSNAX, LRP6, PRR29, KRT25, MYLK, PCTP, ATOSA, VEGFB, ZSCAN2, FUBP1, VAPA, ANKRD17, ZFP69, ZNF827, SETD1B, PHLDA1, PODXL2, MDM2, RPL18A, SH3D19, SERINC1, THRA, PTRH2, RGS9, KRI1, PTPRG, SRGAP2B, CFAP61, KIF16B, USO1, SH3PXD2A, TUBA1B, IPO5, IL13RA1, SUN2, GLYR1, RALGAPA1, CTIF, RNF213, ZER1, HNRNPK, PHYKPL, SUB1, PPFIA1, ANKRD40, KIF13A, CGAS, RAB2A, SLC39A14, MDH1, ANKRD52, MAPK10, FBXO32, IER2, DGLUCY, ASB13, GPCPD1, CHRNB3, CDIPT, PDIA5, POLA1, CNST, ABI1, TRA2A, ACIN1, KBTBD7, STX1A, XYLT2, DHX35, RHOQ, RTEL1, CIAO2A, NOTCH4, IQGAP1, UBE2S, EPB41L4B, NPTN, DIP2A, TMEM123, CADM1, PI16, DCAF5, ABCA1, ACSM4, ADAM9, SGCZ, CA10, HIVEP2, ELK3, RER1, MRPS35, LZTS2, DGKD, ARHGEF19, HNRNPA0, CTDSPL2, IPO8, DNAJB6, RPL19, PEA15, SRI, PYROXD2, RHOBTB1, TPR, NXNL2, TRERF1, RUNX1, HELZ, EXT1, TPM3, MAP1B, VAT1, SIRPA, LEMD3, RARA, ARL6IP6, RALY, INTS6, ABCA3, TLE5, NTM, SULF2, B3GALNT2, TGIF2, ARFGEF3, FREM2, ADAP1, NPEPL1, LGALS1, ZNF488, SAFB2, THSD7A, ZC3H4, HERPUD2, ZNF212, ARK2N, SLC4A4, INF2, ZNF512B, TSHZ3, NAP1L5, MFN1, PRPH, MCM6, NUCKS1, HSF1, CCL11, TSFM, GYS1, TOP1, ATAD2, SPRING1, HDHD2, TCF4, DPM1, SGSM2, HIP1, UNC13C, KIAA0232, TAX1BP1, HCLS1, LRRC8B, KTN1, TALDO1, LAGE3, DEDD, ZNF43, ATAD1, TMEM106A, CHRDL2, SOX6, MBNL3, ARID1B, ADCY3, HOXC11, RBM23, ZNF428, CCNE2, PI4KA, PRPF19, TCF7L1, ARL6IP4, TPD52, HNRNPA1L3, GALNT7, SASS6, BSG, RPL37, RRP9, CLSTN1, CCDC172, TIRAP, NT5DC1, QTGAL, ARHGEF10, TSPAN14, P4HB, RAB28, ELN, USP4, CHPT1, PTEN, UNK, ASCC3, MAST4, ZNF266, DENND1A, MID1, TSPAN15, CACNB1, NDUFS2, DCBLD1, SVIL, GBX2, GORASP2, PEX3, MINPP1, MTMR1, ZNF587B, COL5A2, TCIRG1, UBR5, RRP12, ZNF436, CLASRP, ZNF609, ZNF365, PFN1, PGS1, KCNMB2, CAB39L, LYRM7, AUTS2, ZBTB47, POGZ, SQSTM1, PRRG4, LGALS12, VAV2, CPNE2, RANBP3, SAR1A, FXYD5, ZNF628, PRPF8, STON1-GTF2A1L, YBX1, TSC2, SLFN11, DNAJB12, MYEF2, PLEKHA1, PPP1R13L, SPINDOC, GGT1, ADAMTS2, PRMT6, RAPGEF2, SLC25A6, SORBS2, RPL35A, KAT6B, IFNGR2, ANAPC11, GSPT1, TMPO, IMPA2, SLC38A1, GARNL3, ZNF583, ABR, TIMM10B, COL6A2, ZC3H7B, DNMT1, MAP3K7, KRAS, PPP4R3A, PXK, TXNDC9, KCTD2, PRPF40A, VMP1, CD9, ZNF12, DDX60L, SPTAN1, PSMC3

Column: 12920_2017_289_MOESM3_ESM.xlsx-chimericTranscripts-Unnamed_17
Genes (926): DYRK1A, INTS8, B4GALT5, CYLD, LYZ, MDM2, SPTLC3, LSM7, OXR1, ADAMTS12, PTPRF, MMP17, TAAR6, ANXA6, CYP7B1, HLA-DPA1, SDC1, SYT1, SORBS2, TNK2, TCF20, SLC11A2, RPL18, SENP2, PIR, ADGRL1, COL5A1, NUDC, CWC22, PTMS, KCND3, H1-0, C1QA, HIRA, POT1, NLRP5, HTR7, SNAPC5, BCAP29, PRRC2A, SYNE1, GABRE, EGLN1, MAL2, KLF12, FGD1, TARBP2, RPL24, SFRP1, CNOT2, SNX11, NRP2, DDHD1, SLA2, MTURN, SPHKAP, NME7, TCF4, TBKBP1, RNF167, LHFPL2, THSD7A, CCND2, CCDC152, PAGE4, B4GALT1, POGZ, ZNF518A, PILRB, ATE1, CCDC172, ELOB, CADPS2, FCGRT, LATS2, PSPH, COL5A2, ZCCHC24, PDCL, CPNE7, USP6NL, TBX5, URB1, SPATA6, ANXA2, ZNF254, TOX4, ZNF827, ITPR2, CCDC14, RAB18, ZKSCAN5, SPAG9, IKZF3, SLC25A1, USP15, SCGB2A2, RAB5B, SMARCA4, NACA, PTRH1, RBKS, KRT7, EYA4, TMEM9B, PHLDA1, STC2, CBLB, ZNF703, MAGI3, SSBP3, RSBN1, ROCK2, SNRPE, UGCG, RET, WDR18, ZRANB2, IL15RA, ZXDA, ALKBH3, ARID3A, ZNF333, ADHFE1, CCL11, GMPS, GBP4, LGALS8, CYRIB, TXNDC5, CLEC11A, TNS3, PHIP, MORC4, NR2F2, OSBP, LARS1, SETD7, ABCC1, TTC33, ZNF488, CLPS, ATP6V0A4, EGR3, TSPAN14, SDK2, MEGF8, GOLGB1, EVC, RPL5, MANF, TSPAN15, CPED1, CKB, SAMD4A, MAP7D2, COMMD1, COL23A1, ITGA2, SMIM7, DLG5, PREP, CHRM3, ADCY8, ERI3, TIMM50, DIP2C, AIG1, TMEM267, KMT2D, KCTD14, NKX3-1, DMXL2, TMEM64, ARHGEF4, RPH3AL, MAP4K2, ARHGAP32, PHF20, NUP88, SLC2A10, NCALD, ENTHD1, HECW2, TXNDC12, CBX5, ANLN, SCAMP2, EMC1, GYS1, GALNT2, GRHL2, EDC4, ABCA8, ZFC3H1, PLAC9, CTPS2, SSH3, CTSA, SAMD12, PSMA4, TESMIN, IL4I1, ARSL, NEMF, NAP1L1, PPP1R11, CLIC4, MED15, AZGP1, RBFOX2, SRGAP2B, TFDP2, KHDC4, TEX9, WHAMM, ATRX, CIZ1, PBX3, LILRA4, RAB28, ZHX1, CDC23, KPNA3, TMEM132E, RBM12B, PTPRC, ZNF513, API5, STXBP6, PHB1, SUZ12, LONRF1, ARRDC1, CDK12, RCOR3, ZFHX4, SYT12, TUBD1, MPDZ, C19orf25, HM13, SOS1, PREX1, CDKN1B, FYTTD1, CD59, ALOX5, MCOLN2, TCIM, NUP153, BRWD1, SETD5, DHX30, DNAJA2, SNAP23, PRPF31, UQCC1, EDA, MARK2, DMPK, DGKG, PLA2G6, SLC22A16, SERPINB8, PTPRK, PRDM1, SPATS2, TAFA5, ATP2B2, RPL41, HNRNPH3, ZNF25, NFKBIA, TMEM229B, NAA15, C3, PRKAR2A, XPOT, BRAF, TSPAN18, SAXO6, RPL32, PPFIBP1, SETD3, SLC25A33, ANKDD1A, HLX, SLC1A4, TNRC6C, MYEOV, SHROOM4, TMTC1, ITGA8, DERL2, PDIA4, AR, CD58, MRPS14, CNIH4, RAC1, ERGIC1, B3GALNT2, SMG6, FN1, GNG4, ZBTB11, IL15, LRRC1, PPP4C, HEXIM1, COL6A3, NACC2, KCTD1, MTRES1, GALNTL6, DUSP6, PRDM2, KCNE4, DARS1, KITLG, DLGAP2, UGGT1, FAM120AOS, SCFD2, VAPA, SRP9, ZNF41, IKBKG, EXOC6B, PPP2R2A, IQCE, SLC30A8, SLFN12L, TMPO, BRD7, TTC34, TSHZ3, EAF1, CFAP184, CDC27, CALM2, RPS9, FBF1, EIF3E, PI4KA, CUZD1, MYBBP1A, CALCOCO2, ZC3H18, PDE4B, LIMK1, ZDHHC14, KCNIP3, VAMP2, PRDM15, UTP23, TLE4, CFAP97, NISCH, PADI2, NRTN, STK25, GRAMD2A, EIF3D, GRK5, GTF3C5, CAVIN1, STK11, TMED3, CTNND1, CDH4, PSME3, C6orf120, CCDC51, NUCLEOLIN, MIPOL1, RGS3, GLCCI1, TFCP2, DUSP16, KPNB1, GSK3B, FNTA, KAT6B, IFNGR1, TTC6, LEF1, IRF3, CCND1, CACNA1C, DHX38, PHLPP1, SHTN1, NPW, SLIRP, SVIL, RPL18A, BMX, HDGFL2, PGAP3, MLLT3, ENTPD5, CLPSL1, LMO2, RNPEP, GJC3, TTLL13, DNAJC5B, CHORDC1, SEMA4B, TMEM132A, DTX1, PBRM1, EIF2AK2, LSM10, SMAD1, SAE1, ZFX, LRRC27, LGALS12, MYO1B, RANGAP1, ZC3H11A, PIP4K2C, EFR3A, ACE, ZNF771, KCNMB3, S100A11, REXO1, SIK3, ZNF133, EPHX1, NBEA, ARPC2, INSIG1, KIF27, NTRK2, DZIP3, PABPC1L, AHDC1, SDC3, FOXN3, RERE, UBTF, SPTLC1, RBM39, LANCL1, JMJD6, REEP3, TRIM55, ECHDC1, PCBD1, C6orf62, TMEM200A, ACADVL, FABP4, BCL9L, PLPP4, ZC3HAV1L, ATG16L2, RPL19, ETV5, ADAR, ARHGAP29, ATXN10, RPL15, IGFBP4, TUSC2, TPRG1, KCNH5, CLIP4, RPL13, PSMB4, TPM1, UNC5A, SUV39H2, TM6SF1, SASH1, ABCD3, ATF3, PGAM5, PSMD11, PHF21A, JMY, HEXB, LCT, TRPS1, IGSF3, CDH13, FBRS, ZNF652, CHD9, HPS4, CAND1, TMEM119, SEC11A, HNRNPU, ADNP, RPL37, F5, PLEKHB2, C1QTNF3, YTHDF2, EP400, SSH2, CNBD1, PDHX, BACH2, CD3G, TSC22D2, SNF8, HRAS, MAPKAPK2, MAP3K7, CAPS, PIWIL3, CCDC117, PTPRT, PAXIP1, FCMR, ZNF334, STX5, FUS, SNRPB2, SRC, UQCR10, PGM5, KDM2B, NDFIP1, CASK, ARFGEF3, EDEM2, MDN1, BOC, NAP1L2, CLK4, RGS22, DCN, SHOC2, ZFP69B, ATXN7L3B, SRFBP1, TTC38, TAF4B, RAB7A, ARFIP1, TNFRSF14, RAB22A, ZNF439, SUGCT, DBI, SLC27A4, UTP25, SACK1A, PAH, BTC, DNAJB2, GNAS, IGFBP3, CHURC1-FNTB, FBXL12, GRSF1, SPART, NSMCE2, NELFA, SLC25A16, CCDC6, MED1, DMAC2L, KIAA0319L, CCN2, ATAD1, SCFD1, SH3YL1, THADA, XRCC1, CRTAC1, NAMPT, CRTC1, SNU13, RPLP1, TET2, PPP1R16B, RAB3A, RBPJ, ALG1L2, ANPEP, CREBZF, RPS16, MLXIP, ZMIZ1, SLCO1B1, SET, ZNF362, MMP7, BCL2A1, NDE1, GNGT1, COL27A1, TNN, CREB3L2, VPS13B, SLC24A1, GPX8, PEX5L, TIMM10B, ARL17B, ARHGAP40, LYST, MAP3K5, PPP6C, DLX3, NBAS, IL6ST, APOE, PCGF3, NMT1, ZNF668, PRMT2IP, ERGIC3, SNX22, RAE1, RAMP2, SLC35F3, MAP6, KLHL5, KRT26, PGS1, MSN, CARD14, PARP14, MYH9, SOD2, CPSF6, SZRD1, KRTAP3-3, EPC1, TCF7L1, WWC1, ASAH1, PRPF8, S100A10, TARBP1, BZW2, MYOM2, ANKRD46, CCDC28B, NAALADL2, NUP62, HACE1, CYP27B1, UNC119, PTEN, ARSA, CFH, ADAM10, CDKN1A, TBC1D8B, TOX, CSE1L, CD53, WFIKKN2, NME2, BBS2, NARS2, TNNI3K, DAB1, CCDC18, STAC2, SHISA4, IBA57, ECPAS, ORC3, KCNMA1, CA10, MGMT, CLOCK, GMEB2, ZDHHC1, RBM23, FNBP4, PDE3A, GLRX5, EMD, MT1G, ARHGEF3, DGKH, CADM1, UBE2L3, RNF213, MFN2, SOX17, KATNB1, COX16, ATRNL1, ITM2B, OSBPL6, SPECC1L, COL1A1, TCERG1, MYO9B, LIMD1, RPL31, KHNYN, PDGFA, RGL1, OSBPL8, KIAA0513, TSHZ2, ELK4, CACNG4, TBC1D10B, ZUP1, CORO1A, KIAA0232, TMEM117, TBC1D8, IFT52, VPS39, KDM5A, B4GALNT2, PCSK2, RB1CC1, SCAF11, VDAC1, NAV1, TRIP13, HCCS, SLFN11, DNER, TRAF5, RPL7A, GTF2A1, NDUFC2-KCTD14, CTNNBL1, KLHL9, APP, TDRP, C15orf40, ACTN4, TTI1, TMED10, PRPF40A, H2AZ2, SLC3A1, GBA2, VOPP1, SLC16A3, PAFAH1B1, CLDN10, PIK3C2A, GABRP, SYTL4, HNRNPF, TFAP2B, ETV6, AHCY, ABR, DCBLD1, OR10G7, TNRC6A, ZNF625, MALL, CPM, CES4A, EPHA1, NSUN6, LPO, COX7A2L, HDAC5, BHLHE40, ACP1, AP1AR, CASP8AP2, PAXBP1, AFMID, DUSP10, PSMA5, ANO2, TRARG1, NFIB, PPP2R1A, CBX3, RNF115, FBXW8, ZNF552, ZNF26, BCL6B, ZBTB44, CEPT1, BAHD1, MAST4, GPATCH8, SRP68, ZMAT3, KIF1B, SGMS2, MYH11, NUDT4, STX1A, C2CD4D, WARS1, RCN1, BTF3L4, WASL, NDUFA13, ICA1, TPRN, QSOX2, CPB1, LRP4, LDLRAP1, FXYD3, PTBP2, DRC9, SLC20A2, SHB, LASP1, YTHDC1, MAP3K12, IL17D, MYRFL, DDX27, GPR157, BCAS1, ANKHD1, ZNF816, NMBR, RFC2, KIF5B, EIF3H, CDC6, NLGN3, EPM2A, MFGE8, UTRN, AURKC, JARID2, OSTM1, PLAAT1, ABCC3, AGAP3, TRPC4AP, ZNF839, TMEM87A, RDH10, COPS6, RARA, TRIM14, ARID4B, SFTPD, CDK7, CWC15, ACOT8, TASP1, MACF1, TMEM150C, BARD1, RPL36A, BMP7, PC, ADAP1, TAX1BP1, LTBP4, XKR8, TTC23L, ZSCAN12, PPP1R27, NUBP1, OTOP1, FAM187B, PPIA, ATP5MC2, YY1, TXNDC16, BCL6, CSNK1E, E2F4, ENO1, PRKRIP1, ACTN1, UBA7, TBC1D9B, GNAO1, ZNF74, PTPN23, RBM38, SESN3, XBP1, SLC35B1, ADORA1, MICAL2, IFT38, ATP5MC3, PARVA, ANKRD40, VAV1, RIPOR2, DUT, SSX2IP, GNG2, STK10, SHANK2, HYDIN, TMEM144, RNF41, DAZAP1, PAK1IP1, ABHD2, PTGFRN, SNX1, SH2B1, HSPA5, PPFIA1, PLEC, AGTPBP1, RAPGEF5, SPPL3, ZNF879, ARAF, TMEM154, P3H2, DCUN1D1, KCNMB2

Column: 12920_2017_289_MOESM8_ESM.xlsx-cancer_specific-Unnamed_9
Caption: example, the recent ENCODE (Encyclopedia of DNA Elements; [71]) data release suggests that nearly **8**  Detailed information for gene-desert-I and gene-desert-II chimeric transcripts. The first sheet of the excel file contains the key defining column entries. The data for cancer specific, normal control and shared chimeric transcripts is presented separately in second, third and fourth sheets, respectively. Cells in the gene name columns (‘geneName1’ and ‘geneName2’) with value “none” represent gene-desert regions. (XLSX 72 kb)
Genes (157): SH3RF3, BTF3L4, CADM1, TANK, STK25, MZF1, USP15, TBK1, MGMT, POLA1, ACSM4, SHPRH, SSX2IP, GBP2, DOP1B, NPEPL1, MMAA, EIF3E, NT5DC1, POLR2A, PEX3, KRAS, ARB2A, EXT1, IL2RG, B4GALT5, ARAP1, NXNL2, HACE1, NFS1, ARID5B, ANKRD17, DLG5, TAAR6, TGIF2, ARRB1, EYA1, HELZ, PHC3, SLC35B1, HYDIN, PFDN4, SEMA4D, B3GLCT, MINPP1, NTRK3, TBL1XR1, NFIA, TAOK1, RB1CC1, ATP6V1C1, FAAH2, SPTLC3, SORBS2, USO1, NCBP3, BCAS1, TBC1D30, IFT43, SETMAR, TACC1, ZNF454, VCL, QSOX1, ARPC2, ZNF583, FREM2, PTPRK, TMX2, SKAP1, SAFB2, SGCZ, GATA3, NDUFAF8, GSK3B, ERLIN2, ADK, OTUD4, MCM9, STARD3, NHSL1, TSPAN14, CACNA1C, CFAP61, ITGAV, XBP1, ACTN1, RAB3IP, NOL10, CCDC93, GRTP1, ZMIZ1, RABGEF1, ASCC3, TRPS1, FGFR2, MCAT, ABR, MKI67, TTC6, MACROD2, LRRFIP2, ANAPC11, RIF1, MROH1, KAT6B, INTS4, MRPS35, RBM38, CKAP5, ACBD3, PDIA5, PTPRF, TTLL6, RTEL1, PLPP4, HPS4, UAP1, URI1, TMEM106A, MED1, TMEM120B, ACACA, AP1B1, IGF1R, ADAM9, UTP18, RDH13, EPB41L4B, CHPT1, ITGA6, SDC4, RAB28, KIF16B, SNX2, CREBL2, RPH3AL, COLEC10, DCBLD1, PDE7B, ITFG1, GBE1, NFATC2, OGT, NUP88, TMEM63A, RORA, ADO, MTMR1, DYRK2, GM2A, PTK2, EPM2A, TSHZ3, PGS1, KDSR, MDH1

Column: 12920_2017_289_MOESM8_ESM.xlsx-cancer_specific-Unnamed_17
Genes (42): RBM38, TARBP1, PDGFA, BTF3L4, CYP7B1, FNTA, GRSF1, SSX2IP, SPTLC3, CYP27B1, ADHFE1, PABPC1L, MAL2, IKBKG, MDM2, DMAC2L, RPL36A, PSPH, TSPAN14, STK25, SNX22, ADCY8, B4GALT5, USP6NL, TRPS1, TSHZ3, PPP4C, H1-0, KHNYN, CCDC51, SNAP23, TMED3, MIPOL1, ATRNL1, CHORDC1, SLA2, OSBPL6, RDH10, KIAA0232, TESMIN, GNGT1, KIAA0319L

Column: 12920_2017_289_MOESM8_ESM.xlsx-normal_specific-Unnamed_9
Genes (7): XDH, RBBP6, BRWD1, AK5, KMT2C, KTN1, PHYKPL

Column: 12920_2017_289_MOESM8_ESM.xlsx-normal_specific-Unnamed_17
Genes (9): C2CD4D, PDHX, BMP7, GNG2, AP1AR, SRFBP1, ZNF518A, BRWD1, TTC23L

Column: 12920_2017_289_MOESM8_ESM.xlsx-shared-Unnamed_9
Genes (5): AZGP1, ACTR3B, FAM120AOS, SRGAP2B, NR1D1

Column: 12920_2017_289_MOESM5_ESM.xlsx-3_expressionChangeProteinDomain-Unnamed_9
Caption: 2-fold expression increase in cancer for at least one protein coding domain (Additional file **5**)  Cancer specific in-frame fusions where the 3′ partner gene is up regulated by >2X relative to the intact gene in normal tissue samples. Expression is the normalized RNA-Seq read counts as estimated using RSEM and followed by upper quartile normalization. Expression fold change for the 3′- gene is present in column U. The first sheet in the excel file contains the data columns and a key describing the data is on the second excel sheet. (XLSX 113 kb)
Genes (17): PALLD, THRA, SCML2, IFI30, SNX27, GALNT7, PTPRK, PPIF, DNAJB12, DIS3L2, ZNF212, BCL7A, MED1, MDH1, UNC13B, VMP1, SCNN1G

Column: 12920_2017_289_MOESM5_ESM.xlsx-3_expressionChangeProteinDomain-Unnamed_18
Genes (16): SPHKAP, SLC25A16, ADAR, GALNTL6, KCNIP3, COL5A1, B4GALNT2, COL27A1, MAP7D2, NAA15, COMMD1, ZNF668, ABCC3, STXBP6, DNER, REEP3
